Paper: PMC7892974 (part 1 of 3)
Gene lists read by software from the paper's tables and supplementary files (Rummagene). Names were converted to human gene symbols, whatever the organism studied; row order is not kept.

Column: fcell-09-590468.nxml--Gene_name
Caption: intensities were also selected for GO biological process and KEGG pathway analyses. We found 1,**5**  Top 15 low m6A peaks and associated genesMUC2LOC107050437EEF1A2MYH1CLOC107051134KCNH1GRB7TTC39ASOGA3MSLNLOC112532717SFTPA2SPEF2
Genes (9): EEF1A2 GRB7 KCNH1 MSLN MTCL3 MUC2 SFTPA2 SPEF2 TTC39A

Column: Table_10.XLSX-Up_methaylation_F-AF_vs_L-AF-Unnamed_7; Table_10.XLSX-Up_methaylation_F-AF_vs_L-AF-Unnamed_20; Table_10.XLSX-Up_methaylation_F-AF_vs_L-AF-Unnamed_21
Caption: 8. Of the 1,172 line-dynamic m6A genes in total, 146 (12.5%) showed mRNA-expression differences (**Supplementary Data 9**)  Click here for additional data file
Genes (49): ACSL1 ADGRL3 AKT3 ANK3 ANO5 ATF2 ATP8A1 CDC42BPA CMIP CNTFR COL4A2 DNASE1L3 DOCK4 EML4 EPB41L1 FASN GPC4 GRIK1 HACD1 HECW2 ILDR2 ITIH5 LRRC8A MGAM MMRN2 MYO1C NFASC NPR3 NUAK2 PALM2AKAP2 PDE8B PDE9A PTPN12 PTPRB RFTN1 RNF152 SDC3 SEMA6D SGTB SLC1A6 SLC23A2 SLC8A3 SMAD7 SMOC1 SNTA1 STON2 STXBP4 SULF1 TEX2

Column: Table_10.XLSX-Up_methaylation_F-AF_vs_L-AF-Unnamed_13; Table_10.XLSX-Up_methaylation_F-AF_vs_L-AF-Unnamed_39
Caption: 8. Of the 1,172 line-dynamic m6A genes in total, 146 (12.5%) showed mRNA-expression differences (**Supplementary Data 9**)  Click here for additional data file
Genes (8): ADGRL3 DIPK2B HACD1 ILDR2 LRRC8A SDC3 SLC23A2 SLC8A3

Column: Table_10.XLSX-Down_methaylation_F-AF_vs_L-AF-Unnamed_7
Caption: 8. Of the 1,172 line-dynamic m6A genes in total, 146 (12.5%) showed mRNA-expression differences (**Supplementary Data 9**)  Click here for additional data file
Genes (83): ABI3BP ADAM28 ADAMTSL1 ADAMTSL3 ADGRB1 AGTPBP1 AGTR1 ALPK3 ANKRD6 ATP8B1 CCDC141 CDHR3 CNTNAP2 COL4A5 COL6A6 COMP CREB3L1 CST3 CTDP1 CXADR CYP3A5 DCBLD2 DLG2 DMD DNAH12 DRAM1 DSP DTNA ERC1 EZR FBN1 FGD4 FHL2 FLNA FNDC1 FOXJ1 FREM3 GALNT3 GLIS1 GLT1D1 HBM HPGD LPCAT1 LPIN1 LRP4 MAP1B MAP3K21 MAPK11 MFAP5 MMP23B MTARC1 MUC13 MYH11 MYLK NAALADL2 NARF NBEA NHS NHSL1 ODAD2 PDGFRA PDLIM3 PIGR PODN POSTN PP2D1 PRUNE2 PSTK PTN PTPRK RAB36 RASSF6 RYR2 SCEL SHANK2 SHROOM3 SPEF2 THBS2 TRPM6 TTC6 UNC13B VCAN VIPR1

Column: Table_10.XLSX-Down_methaylation_F-AF_vs_L-AF-Unnamed_20
Caption: 8. Of the 1,172 line-dynamic m6A genes in total, 146 (12.5%) showed mRNA-expression differences (**Supplementary Data 9**)  Click here for additional data file
Genes (82): ABI3BP ADAM28 ADAMTSL1 ADAMTSL3 ADGRB1 AGTPBP1 AGTR1 ALPK3 ANKRD6 ATP8B1 CCDC141 CDHR3 CNTNAP2 COL4A5 COL6A6 COMP CREB3L1 CST3 CTDP1 CXADR CYP3A5 DCBLD2 DLG2 DMD DNAH12 DRAM1 DSP DTNA ERC1 EZR FBN1 FGD4 FHL2 FLNA FNDC1 FOXJ1 FREM3 GALNT3 GLIS1 GLT1D1 HBM HPGD LPCAT1 LPIN1 LRP4 MAP1B MAP3K21 MAPK11 MFAP5 MMP23B MUC13 MYH11 MYLK NAALADL2 NARF NBEA NHS NHSL1 ODAD2 PDGFRA PDLIM3 PIGR PODN POSTN PP2D1 PRUNE2 PSTK PTN PTPRK RAB36 RASSF6 RYR2 SCEL SHANK2 SHROOM3 SPEF2 THBS2 TRPM6 TTC6 UNC13B VCAN VIPR1

Column: Table_10.XLSX-Down_methaylation_F-AF_vs_L-AF-Unnamed_21
Caption: 8. Of the 1,172 line-dynamic m6A genes in total, 146 (12.5%) showed mRNA-expression differences (**Supplementary Data 9**)  Click here for additional data file
Genes (81): ABI3BP ADAM28 ADAMTSL1 ADAMTSL3 ADGRB1 AGTPBP1 AGTR1 ALPK3 ANKRD6 ATP8B1 CCDC141 CDHR3 CNTNAP2 COL4A5 COL6A6 COMP CREB3L1 CST3 CTDP1 CXADR CYP3A5 DCBLD2 DLG2 DMD DNAH12 DRAM1 DSP DTNA ERC1 EZR FBN1 FGD4 FHL2 FNDC1 FOXJ1 FREM3 GALNT3 GLIS1 GLT1D1 HBM HPGD LPCAT1 LPIN1 LRP4 MAP1B MAP3K21 MAPK11 MFAP5 MMP23B MUC13 MYH11 MYLK NAALADL2 NARF NBEA NHS NHSL1 ODAD2 PDGFRA PDLIM3 PIGR PODN POSTN PP2D1 PRUNE2 PSTK PTN PTPRK RAB36 RASSF6 RYR2 SCEL SHANK2 SHROOM3 SPEF2 THBS2 TRPM6 TTC6 UNC13B VCAN VIPR1

Column: Table_10.XLSX-Gene_list-Hyper-up
Caption: 8. Of the 1,172 line-dynamic m6A genes in total, 146 (12.5%) showed mRNA-expression differences (**Supplementary Data 9**)  Click here for additional data file
Genes (47): ACSL1 ADGRL3 AKT3 ANK3 ANO5 ATF2 ATP8A1 CDC42BPA CMIP CNTFR COL4A2 DNASE1L3 DOCK4 EML4 EPB41L1 FASN GPC4 GRIK1 HACD1 HECW2 ITIH5 LRRC8A MGAM MMRN2 MYO1C NFASC NPR3 NUAK2 PALM2AKAP2 PDE8B PDE9A PTPN12 PTPRB RFTN1 RNF152 SDC3 SEMA6D SGTB SLC1A6 SLC23A2 SMAD7 SMOC1 SNTA1 STON2 STXBP4 SULF1 TEX2

Column: Table_10.XLSX-Gene_list-Hypo-up
Caption: 8. Of the 1,172 line-dynamic m6A genes in total, 146 (12.5%) showed mRNA-expression differences (**Supplementary Data 9**)  Click here for additional data file
Genes (6): ADGRB1 DLG2 DTNA HBM LRP4 PSTK

Column: Table_10.XLSX-Gene_list-Hypo-down
Caption: 8. Of the 1,172 line-dynamic m6A genes in total, 146 (12.5%) showed mRNA-expression differences (**Supplementary Data 9**)  Click here for additional data file
Genes (77): ABI3BP ADAM28 ADAMTSL1 ADAMTSL3 AGTPBP1 AGTR1 ALPK3 ANKRD6 ATP8B1 CCDC141 CDHR3 CNTNAP2 COL4A5 COL6A6 COMP CREB3L1 CST3 CTDP1 CXADR CYP3A5 DCBLD2 DMD DNAH12 DRAM1 DSP ERC1 EZR FBN1 FGD4 FHL2 FLNA FNDC1 FOXJ1 FREM3 GALNT3 GLIS1 GLT1D1 HPGD LPCAT1 LPIN1 MAP1B MAP3K21 MAPK11 MFAP5 MMP23B MTARC1 MUC13 MYH11 MYLK NAALADL2 NARF NBEA NHS NHSL1 ODAD2 PDGFRA PDLIM3 PIGR PODN POSTN PP2D1 PRUNE2 PTN PTPRK RAB36 RASSF6 RYR2 SCEL SHANK2 SHROOM3 SPEF2 THBS2 TRPM6 TTC6 UNC13B VCAN VIPR1

Column: Table_3.XLSX-L-AF_unique_m6A_genes-SUZ12
Caption: 1,113 genes, respectively that were specifically methylated in L-AF and F-AF, respectively (Figure 2A; **Supplementary Data 2**)  Click here for additional data file
Genes (1137): A4GALT ABCA8 ABCG2 ABHD12 ABHD14A ABTB1 ACACA ACADS ACTG2 ACYP1 ADA2 ADAM23 ADAMTS3 ADD2 ADGRB1 ADGRG2 ADI1 ADSS1 AGPAT2 AGRN AGTR2 AK4 AKAP1 AKAP7 AKR7A2 ALDH1A1 ALDH5A1 ALG9 ALPK3 AMH AMHR2 AMT ANAPC1 ANAPC13 ANAPC7 ANGPTL1 ANGPTL4 ANK1 ANK2 ANKRD6 ANKZF1 ANXA5 AP3B2 APEH APMAP ARF4 ARF5 ARFGAP1 ARHGAP20 ARHGAP25 ARHGAP45 ARHGAP6 ARHGEF1 ARHGEF4 ARHGEF7 ARID5A ARL16 ARL4A ARL4C ARNT ARPC5 ARSA ARSH ARSI ARSJ ASAP1 ASB1 ASH1L ASNSD1 ASRGL1 ATF1 ATG14 ATOSA ATP10B ATP1B1 ATP2A2 ATP5PD ATP6V1C1 AXIN2 AZIN1 B3GALT2 B3GNT2 B3GNT5 BAG3 BANP BARX2 BCAS3 BCAT1 BCDIN3D BCL11A BCL2A1 BCO1 BEND3 BEND7 BICD1 BLOC1S4 BMP2 BMPR2 BMS1 BOK BRD7 BRD8 BRD9 BRF2 BRWD3 BTBD9 BUD31 BZW2 C1QBP C1QTNF2 C1orf167 C2CD3 C2CD4A C3orf70 C6orf132 CAAP1 CAD CADPS2 CAMK2N1 CAMKK2 CAP2 CAPRIN1 CARF CARHSP1 CARNMT1 CARS1 CASQ2 CASTOR2 CAV1 CCDC120 CCDC124 CCDC149 CCDC167 CCDC171 CCDC33 CCDC59 CCDC71 CCDC78 CCDC83 CCDC91 CCDC92 CCND2 CCNK CCR5 CCSAP CCSER1 CD200 CD47 CD7 CD8A CD93 CDC123 CDCA7L CDH1 CDH13 CDH20 CDH3 CDH4 CDH6 CDK14 CDK17 CDK5 CDK5RAP1 CDK5RAP3 CDKN1A CDKN1C CDO1 CDPF1 CDS1 CEBPG CEBPZ CELSR1 CENPC CENPV CEP128 CEP152 CEP19 CEP57 CEP85L CEP97 CEPT1 CFAP126 CFAP45 CFD CGN CGREF1 CHD5 CHD7 CHFR CHKA CHMP6 CHMP7 CHN1 CHPF2 CHRDL1 CHRM3 CHST15 CIB1 CIPC CKAP2L CLDN18 CLDN2 CLDN3 CLIC3 CLIC6 CLK2 CLPP CMC4 CMIP CMKLR1 CMTM4 CNDP2 CNN1 CNNM2 CNOT9 CNPPD1 CNPY2 CNR1 CNTFR COG8 COL14A1 COL15A1 COL4A6 COLEC10 COMMD4 COPS7A COPS9 COQ5 COQ8A CORIN CPEB2 CPEB4 CPED1 CPLX2 CPTP CRADD CRLF3 CRTC1 CSRNP1 CTDNEP1 CTDSPL2 CTSA CTSG CTSS CTTNBP2NL CUEDC1 CWC15 CWC25 CWF19L1 CX3CR1 CYSRT1 CYTIP DACT2 DAPK3 DBNDD1 DCAF1 DCAF5 DCAF7 DCBLD1 DCDC2 DCDC2B DCLRE1B DDA1 DDB2 DDX27 DDX54 DEAF1 DECR2 DEF8 DENND2B DENND5A DEPP1 DGCR2 DGCR6L DGKH DGUOK DHX33 DHX57 DKC1 DMD DNAH3 DNAJA1 DNAJB12 DNAJC28 DND1 DNLZ DOCK11 DOCK4 DOK1 DOK7 DPH7 DPT DRC1 DRC12 DRC2 DSG2 DTD1 DTHD1 DTL DUS3L DUSP14 DYRK2 DYRK3 DZIP1 ECE1 ECHDC1 ECM1 ECSCR EDEM2 EDRF1 EGR3 EHBP1L1 EHHADH EI24 EIF2AK3 EIF3H EIF4ENIF1 EIF6 ELF3 ELMO1 EMC1 EMC8 EMX2 ENPP6 ENTPD7 EPB41L4A EPHA7 ERBB3 ERCC5 ERGIC3 ERICH3 ESD ESPN ESRRG ETS2 EVC EVPL EXOC3L1 EXOC8 EXOSC2 F2RL1 FAABTP FAAH FAM110B FAM110C FAM180B FAM185A FAM20B FAM20C FAM32A FAM76A FASTKD5 FBLN7 FBXL17 FBXL18 FBXL8 FBXO28 FBXO34 FBXO8 FBXW8 FBXW9 FEM1A FEM1C FEZ2 FGD4 FGF10 FGFBP1 FGFR2 FHAD1 FHOD3 FKBP9 FMNL2 FOS FOXA1 FOXG1 FOXJ2 FOXN2 FOXP1 FOXQ1 FRK FRMD8 FRS3 FRYL FUBP3 FUCA2 FYN FZD5 FZD7 GABPA GALNT13 GALNT14 GALNT3 GALNT5 GALNT7 GAPVD1 GAR1 GAS2L2 GAS7 GASK1B GATD1 GBP7 GCOM1 GEN1 GGNBP2 GHITM GIMAP5 GINS3 GJA4 GJB3 GJB5 GJC1 GM2A GNA12 GNAS GNLY GOSR1 GOSR2 GOT2 GPATCH11 GPC2 GPRC5A GPRC5B GPT2 GRAMD1C GREB1L GREM2 GRIN2A GRK4 GRSF1 GSC GSTA2 GTF3C4 HAPLN3 HBM HDX HECW2 HEPH HERC4 HES4 HHATL HIC1 HIPK1 HIVEP3 HMG20A HMGXB3 HMGXB4 HMOX2 HNRNPAB HOATZ HOMER2 HOXA4 HOXC10 HOXC8 HOXD8 HPS5 HPX HR HRH2 HS2ST1 HSD11B1L HSF1 HSPB1 HTATSF1 HTR1B HTR2A HTR7 HTT HYDIN HYKK ID1 ID4 IFITM3 IFT46 IFT74 IGSF10 IK IKZF2 IL2RB ILKAP INCENP INO80C INPP5D INTS4 INTU IP6K1 IPCEF1 IPO13 IRAK2 IRF5 IRF7 IRS4 IRX2 IRX5 ITGA11 ITIH5 ITPKA ITPR2 JADE1 JPH1 KALRN KANSL1L KBTBD4 KCNQ5 KDM5A KDSR KIAA1191 KIAA1328 KIAA1755 KIF26B KIFC3 KLF12 KLF15 KLF5 KLF6 KLF8 KLHDC10 KLHL18 KLHL22 KLHL3 KMT5A KPNA3 KRT14 KRT17 KRT18 KRT19 KRT7 KRT8 L3MBTL3 L3MBTL4 LAD1 LAMB3 LANCL2 LAPTM5 LARP7 LARS2 LCLAT1 LEMD2 LETM1 LGI3 LGR4 LIG3 LMX1A LONP2 LPAR2 LPAR6 LRATD2 LRIG1 LRIG2 LRP4 LRRC8D LRRN4 LRTOMT LSAMP LY9 MAGI3 MALT1 MAN2C1 MAP2 MAP2K1 MAP2K3 MAP3K5 MAP3K9 MAP7 MAP7D2 MAPK1IP1L MARVELD2 MATN2 MAX MDFIC MDM2 MEAF6 MED1 MED7 MEGF9 METTL14 MEX3B MFAP3L MFN1 MFSD6 MGAT5B MGP MICA MIER2 MIF4GD MINDY4 MISO1 MISP MKI67 MKNK2 MLF1 MLH3 MLX MMAB MMEL1 MMP16 MMP17 MMRN1 MOCS3 MORF4L1 MOSPD1 MPHOSPH9 MPND MRPL12 MRPL16 MRPL18 MRPL19 MRPL23 MRPL34 MRPL4 MRPL50 MRPL54 MRPL9 MRPS12 MRPS5 MSC MSRA MTG2 MTMR3 MUC2 MUSTN1 MYC MYCBP MYL1 MYL11 MYO18B MYOCD MYOM3 MYORG MYOZ3 N4BP2L1 NAALADL2 NAMPT NAV2 NBEAL1 NBN NCOA2 NCOR1 NDRG4 NDUFAF4 NDUFS6 NDUFS8 NECAP1 NEDD4L NEDD9 NEGR1 NEK1 NELFE NFIB NFYA NHLRC4 NHS NHSL3 NIBAN1 NKX2-1 NKX2-3 NKX2-8 NOG NPAS2 NPHP3 NPL NR1D2 NRBP2 NRDE2 NRXN1 NSMCE3 NSMCE4A NSRP1 NTNG1 NUDT15 NUDT2 NUDT6 NUDT9 NUFIP1 NUP42 NUTF2 NXPE3 OCLN OCRL ODAD4 ORAI1 OSER1 OSGEPL1 OTUD3 OTUD4 OTUD5 OXR1 P2RY2 P3H2 PACSIN3 PAG1 PAIP2 PAK4 PAK5 PALLD PANK2 PAPLN PAPSS2 PAQR7 PBDC1 PC PCNP PCP4 PCSK2 PCYOX1 PDAP1 PDCD4 PDE3B PDE6D PDGFB PDGFRA PDHX PDK3 PDLIM3 PDRG1 PEAR1 PER2 PEX1 PEX14 PFKFB4 PGAM5 PHACTR4 PHF19 PHLPP2 PHOSPHO2 PHYH PI3 PI4K2B PIAS1 PID1 PIGH PIK3C2A PIK3CG PIK3IP1 PIK3R4 PITPNB PKN3 PLAC8L1 PLAGL1 PLEKHA2 PLEKHA5 PLEKHA6 PLEKHG5 PLEKHH2 PLEKHJ1 PLEKHS1 PLIN4 PLXDC1 PM20D2 PNPLA7 POLE3 POLG POLR1B POLR2I POLR3E POLR3F POMGNT2 POP1 POU3F2 PPCS PPM1B PPM1E PPP1R14C PPP4R1 PRCC PRDM15 PREX1 PRKCE PRKD3 PRKRIP1 PRODH PRPF3 PRPF38B PRPSAP1 PRR15L PRRG3 PSCA PSMC3IP PSPH PTDSS2 PTER PTGES PTH1R PTMS PTPN12 PTPN14 PTPN2 PTPRF PUM1 PUM3 PURA PUS1 PUS7L PXMP4 PYGB PYGO2 QRICH2 QTMAN RAB14 RAB20 RAB22A RAB25 RAB30 RAB3IL1 RABGAP1 RAD9A RALGAPB RAMAC RASAL1 RASEF RASGEF1C RASSF7 RBM15B RBM17 RBM34 RBP5 RCAN1 REEP4 REST RETREG1 RFC1 RGS18 RGS4 RHBG RHOQ RNASE6 RNASEH1 RNASEL RNF128 RNF139 RNF214 RNF24 RNF38 RNF43 RP9 RPGR RPL10A RPL32 RPS10 RPS19BP1 RPS20 RPS4X RPS6KA6 RPS6KB2 RPSA RPTOR RRAGC RRP7A RSPH1 RSPO1 RTCB RTN4 RWDD2B RWDD3 RYBP S100A6 SACK1H SAMD4A SATB1 SAXO2 SBK2 SCAF8 SCAMP2 SCARB1 SCNN1A SCNN1G SCYL3 SDC4 SDCCAG8 SEC14L2 SEC14L3 SEC16A SEC23IP SEC24B SELENON SELP SEMA3C SEMA3E SEMA3F SEMA4B SEMA4D SEMA6A SERTAD2 SETX SF3A3 SF3B6 SFTPC SH3BP2 SH3BP4 SHB SHF SHH SIRT1 SIRT2 SIRT4 SIRT7 SIX1 SIX4 SKIC2 SLC15A4 SLC24A3 SLC25A11 SLC25A24 SLC25A29 SLC25A30 SLC27A1 SLC38A7 SLC39A10 SLC41A2 SLC4A1 SLC4A3 SLC4A4 SLC7A3 SLC9D1 SLMAP SMAD5 SMAP2 SMARCA1 SMARCD3 SMG1 SMIM11 SMIM15 SMIM19 SMOC2 SMS SMTNL2 SNN SNRK SNRNP27 SNRPE SNX16 SNX7 SOS1 SOWAHA SOX21 SOX6 SOX9 SP3 SPATS2 SPDEF SPECC1L SPG7 SPIRE1 SPON1 SPRED1 SRP72 SRPX SRR SRSF4 SS18 ST3GAL4 ST6GALNAC1 STARD3NL STEAP4 STK3 STK35 STX19 STX6 STX7 STYXL1 SUGP2 SUPT20H SUSD6 SWAP70 SYNE3 SYNGR2 SYNRG SYT9 TAB1 TAF10 TAF7 TAP1 TARS3 TAS1R1 TBC1D13 TBC1D2B TBC1D31 TBCC TBL1XR1 TBX18 TCEA3 TCF12 TCF20 TDP1 TDRD1 TEAD3 TERF2 TESK1 TET2 TEX10 TEX2 THAP11 THAP7 THAP9 THBS2 TIMM22 TIMM9 TJP1 TJP2 TLR4 TM2D2 TM9SF2 TMEM106C TMEM108 TMEM132B TMEM132C TMEM140 TMEM167B TMEM184A TMEM200C TMEM243 TMEM263 TMEM269 TMEM41A TMEM45B TMEM51 TMEM60 TMSB15B TMSB4Y TMTC4 TNFSF10 TNIP2 TNNT3 TNPO3 TNRC6A TNXB TOR3A TPBG TPP1 TPST1 TRADD TRAF4 TRAF6 TREM2 TRERF1 TRIM7 TRIP12 TRIP13 TRIQK TRNAU1AP TRNT1 TRPC3 TSEN2 TSHZ2 TSLIG3A TSPAN18 TSPO2 TST TSTD3P TTC38 TTC6 TTLL11 TUBA4A TUBB6 TUBG1 TUBGCP6 TWIST1 TWSG1 TXNDC15 TXNL4A TYK2 TYW2 UBC UBE2G2 UBE2Q1 UBE4A UBFD1 UBP1 UBXN4 UGT8 UPK3BL1 UQCC1 UQCR10 UQCRH USP19 USP51 USP7 UTP15 UTP18 VAMP4 VCL VEGFD VEZF1 VHL VIRMA VPS18 VPS35 VRK3 WAC WDR25 WDR48 WDR6 WDR77 WDR89 WDTC1 WIPF1 WIPF3 WIPI2 WNT11 WWC1 XBP1 XDH XKR5 YDJC YIPF1 YPEL5 YWHAE ZBTB2 ZBTB25 ZBTB26 ZBTB48 ZBTB5 ZBTB7C ZBTB8B ZC2HC1C ZC3H11A ZC3H6 ZDHHC1 ZDHHC8 ZEB1 ZFP92 ZFPM1 ZFR ZFYVE1 ZMYM2 ZMYND19 ZNF385A ZNF407 ZNF521 ZNF532 ZNF598 ZNF622 ZNF624 ZNF628 ZNF648 ZNRF1 ZRSR2 ZXDC

Column: Table_3.XLSX-F-AF_unique_m6A_genes-ADORA2B
Caption: 1,113 genes, respectively that were specifically methylated in L-AF and F-AF, respectively (Figure 2A; **Supplementary Data 2**)  Click here for additional data file
Genes (986): AADAC ABCD3 ABHD12B ABI1 ABI3 ABLIM1 ACAD8 ACAD9 ACO2 ACOT8 ACP5 ACSF2 ACSL5 ACVR2A ACVRL1 ADAMTS12 ADAMTSL2 ADARB1 ADD1 ADM2 ADORA1 ADORA2A ADPGK ADRA2B AFAP1 AFAP1L2 AFG3L2 AGO1 AHSA1 AKAP10 AKAP11 ALG2 AMFR AMMECR1L ANAPC2 ANGPTL5 ANKRA2 ANKRD13C ANKRD54 ANP32B ANTKMT ANTXR1 ANTXRL AOAH AOX1 AP1B1 AP5M1 APOLD1 APPL2 APTX ARF1 ARFGEF1 ARHGEF3 ARHGEF9 ARPC5L ARPP19 ARSK ASB3 ASB6 ASH2L ATG12 ATM ATP13A1 ATP5F1E ATP5MK ATP6V0D1 ATP8A1 ATXN1L ATXN2 AUP1 AURKAIP1 AZI2 B3GALNT2 B4GALT2 B4GALT7 BACH2 BAG5 BAIAP2 BAP1 BCAR1 BCL11B BCL6 BLOC1S3 BLOC1S5 BLTP1 BMPER BOC BORCS5 BPGM BPNT2 BTBD6 BTF3 BZW1 C1QC C1S C2CD2L C8G CA6 CABLES1 CALR CAMK1D CAMK2N2 CAND2 CAP1 CAPRIN2 CBL CBLB CBLL1 CC2D1B CCDC127 CCDC174 CCDC191 CCDC51 CCDC88A CCDC92B CCL4 CCM2L CCNT2 CCNY CCR2 CD14 CD300LG CD63 CD99 CDC34 CDC40 CDC73 CDCA4 CDK2AP2 CDS2 CDYL2 CELF6 CENPT CEP192 CEP250 CERS5 CETN3 CFTR CHAD CHAMP1 CHCHD6 CHD4 CHMP2B CHRDL2 CHST10 CHST12 CHURC1 CIRSR CKB CKLF CLASP1 CLCN3 CLCN6 CLIP1 CLPTM1L CMAS CMPK2 CMTR2 CNOT11 CNOT2 CNOT6L CNP CNTNAP1 COL1A2 COL3A1 COL4A5 COL5A2 COLGALT2 COMMD5 COMP COPS5 COQ10A COQ9 CORO7 COTL1 COX7C COXFA4 CPSF6 CREB3L1 CREB5 CREG2 CRISPLD2 CRMP1 CROT CRYBG3 CS CSK CSTA CSTF2 CTBP2 CTR9 CTSH CTTNBP2 CWC22 CX3CL1 CXCR4 CXXC5 CYP2W1 CYP8B1 DAAM2 DACH1 DALRD3 DAP DAPK2 DARS1 DCPS DDAH1 DDOST DDR1 DDX20 DDX28 DDX42 DEDD DEF6 DENND1A DENND4C DENR DGAT2 DHCR7 DHX34 DIPK1B DLG3 DLL1 DNAJB14 DNAJB2 DNAJB6 DNAJC10 DNAJC9 DPM2 DSEL DYSF EDA EDEM3 EEF1G EEF2 EEIG1 EFCAB14 EGFL6 EGFL7 EIF1B EIF2A EIF3D EIF4E2 ELK3 ELOA EN1 ENC1 ENPP3 EPC1 EPC2 EPG5 EPHA3 EPHB6 ERAP1 ERBIN ERLEC1 ERLIN1 ESF1 ESYT1 ESYT2 ETFRF1 EXD2 EXOC5 FABP3 FAF1 FAM120B FAM171A1 FAM174B FAM177A1 FAM199X FAM222B FAM229A FARP2 FAT4 FBLN2 FBXO33 FBXW11 FBXW2 FEN1 FGD6 FHIP2A FIGN FILIP1 FKBP14 FKBP7 FLCN FLII FLT1 FOXK2 FPGS FRAS1 FREM2 FRG1 FRMD4A FUNDC1 FUT8 FYB1 FZD1 FZR1 G3BP2 GADD45G GALK1 GAREM1 GATC GCC2 GDAP1L1 GDF6 GDPD5 GEMIN8 GFOD1 GFPT1 GFPT2 GGH GID8 GJC2 GK GKAP1 GLCCI1 GLYATL3 GLYCTK GNA13 GNAI1 GOLGA3 GOLGA5 GOLGA7 GOPC GORAB GP1BA GPC3 GPER1 GPN1 GPR155 GPRIN3 GRB10 GRK5 GSKIP GSTM2 GTF2A1 GTF2E2 GTF2I H4C15 HADH HBP1 HDDC2 HECW1 HELZ2 HHIPL1 HIRA HLF HLX HM13 HMBOX1 HMGN1 HMGN5 HNRNPH2 HOXA3 HOXA6 HOXA7 HOXB1 HOXC9 HPD HPGD HS3ST1 HSBP1 HSD17B11 HSD17B7 HSP90AB1 HSPA13 HSPA14 HSPA9 HTRA3 IDH2 IFI27L2 IFI30 IFI35 IFT27 IGDCC4 IGF1R IL1RAPL2 IMPA2 INA INO80D INPP4A INVS IPMK IPO8 IPO9 IQCE IRF1 IRX6 ISCA2 IST1 IVNS1ABP IWS1 JAG1 JCAD KATNA1 KBTBD8 KCNB1 KCNE4 KCNJ8 KCNK13 KCNQ1 KCNQ2 KCTD10 KCTD15 KDM4B KHDC4 KIAA1210 KIF2A KIF5B KIF9 KIFC1 KIN KLC1 KLHL33 KLHL36 KLHL5 KMT5B KPNA4 L3MBTL2 LAMP1 LAMP2 LARS1 LAS1L LCORL LDB2 LGALS1 LGALSL LIG4 LIPT1 LMAN2L LMNB2 LOXL3 LPAR1 LRIF1 LSM12 LTN1 LUC7L LY75 LYSMD3 LYSMD4 LYST LZTR1 MAGOH MALSU1 MAN2A2 MANBA MANEA MAP4K3 MAP4K5 MAP9 MAPK1 MAPT MAU2 MCRIP1 MCTP2 MDH2 MED10 MED18 MEIS1 MEIS2 MEX3D MFAP1 MGAT4A MICU2 MICU3 MIEF2 MIER1 MIER3 MIF MINDY2 MINPP1 MIS18BP1 MLLT11 MLXIP MLYCD MMD MMUT MNAT1 MORN4 MOV10 MPL MRC1 MRPL14 MRPL17 MRPL28 MRPS11 MRPS30 MRPS31 MRPS33 MSANTD2 MSL2 MSMO1 MSN MTA2 MTCH2 MTHFR MTMR4 MTMR9 MTSS1 MTUS1 MVB12A MVP MXD1 MXRA5 MYCBPAP MYLIP MYLK3 MYO9B MYRIP MYSM1 NAA60 NAIF1 NAP1L1 NAP1L4 NAPRT NARS1 NAT10 NATD1 NAV3 NAXE NDEL1 NDUFA12 NDUFAB1 NDUFB4 NDUFV2 NDUFV3 NET1 NFE2L2 NIPA1 NLRC5 NMNAT3 NMRK1 NOL9 NOTCH2 NPC1 NPTN NR1H3 NR2C1 NR2C2 NR3C2 NR5A2 NRDC NRROS NSMF NT5C1B NUAK2 NUB1 NUCB2 NUDT14 NUP188 NUP85 NUP98 NXPH2 OBI1 ODF2 OLFM1 OPHN1 OPTN ORMDL1 OSBPL2 OSBPL5 OTUD1 OXSR1 P2RY14 P4HA3 PABPC1 PACSIN1 PAFAH1B2 PAIP1 PANK1 PAPPA PAPSS1 PARD3 PARG PAXBP1 PCDHAC1 PCGF6 PCMT1 PCNX4 PDE1A PDE1C PDE3A PDE9A PDIA6 PDLIM4 PDS5B PECR PELI1 PEMT PFN2 PGA5 PGS1 PHEX PHF13 PHF14 PHOSPHO1 PIGK PIGQ PIK3C2B PIKFYVE PIP4K2B PIP5K1A PLA2G6 PLCB1 PLCD4 PLCL1 PLEKHA3 PLEKHA7 PLEKHB1 PLEKHB2 PLEKHD1 PLEKHF2 PLEKHN1 PLK2 PMAIP1 PODN POLD3 POLR2C POMGNT1 POMK PON2 POU2F1 PPA1 PPARA PPDPF PPIP5K1 PPP1R17 PPP1R1A PPP2CA PPP2R3A PPP2R3C PPP4R3B PRICKLE1 PRIM1 PRKAR1A PRNP PRORP PRPF19 PRPF39 PRR14L PRSS23 PSEN2 PSMA7 PSMB3 PSMD11 PSMD9 PSMG3 PTCHD1 PTGER4 PTGES2 PTK2 PTPN6 PTPN9 PTPRD PTS PUS7 PXK PXN QKI QSOX2 RAB12 RAB18 RAB23 RAB2A RAB33B RAB39B RAB44 RAMP2 RANBP3L RANBP9 RAP1A RAPH1 RARRES1 RASGEF1B RASL11A RASSF2 RBBP4 RBBP5 RBBP6 RBIS RBM38 RBMS1 RBMX2 RCBTB1 RD3 RELL1 RELT REXO1 RHBDD1 RHBDF2 RHOJ RHOU RIN3 RIOK3 RIPOR3 RMDN2 RMDN3 RNF130 RNF166 RNF185 RNF25 RNF44 RNF7 RORA RPE RPF1 RPL27 RPL8 RPLP2 RPP38 RPS15 RPS17 RPS6KB1 RPS6KC1 RRP9 RSF1 RSPO3 RUFY1 RUNX1 RUNX3 RUSC1 RXFP2 S100A11 S100A13 SACS SAP130 SAP18 SAP30 SARAF SAT1 SAXO6 SAYSD1 SCAMP1 SCAMP4 SCARF1 SDF2L1 SDHAF2 SDHAF3 SEC31A SEC31B SEC61A1 SEL1L SEMA3A SEMA6C SERP1 SERTAD4 SET SETD3 SETMAR SF3B1 SF3B3 SFPQ SFRP2 SGTA SHLD2 SHPRH SIAH2 SIGLEC1 SIK2 SIPA1L1 SIVA1 SLC12A7 SLC16A2 SLC16A7 SLC25A1 SLC25A25 SLC25A37 SLC25A4 SLC25A43 SLC25A5 SLC25A51 SLC29A3 SLC30A4 SLC35E1 SLC35E3 SLC40A1 SLC43A2 SLC47A1 SLC4A1AP SLC6A20 SLC71A1 SLC7A5 SLC8A1 SLC8B1 SLC9A5 SLC9A6 SLC9A9 SLCO2B1 SLF2 SLIT3 SLTM SMAD6 SMARCA2 SMARCAD1 SMARCAL1 SMARCE1 SMC6 SMCO4 SMOC1 SMPDL3A SNAI1 SNRNP25 SOCS3 SOCS5 SOCS6 SOS2 SOST SP4 SPHK1 SPI1 SPOCK2 SPP1 SPRY4 SPTAN1 SREK1IP1 SRGN SRPK1 SRSF7 SRXN1 SSH3 SSRP1 ST3GAL5 ST6GALNAC3 STAT3 STEAP2 STK11 STK38 STK4 STMP1 STRADA STRIP1 STRN3 STT3A STXBP1 STXBP5 SUDS3 SUGT1 SULT1E1 SUPT7L SYNPO2 SZT2 TAB3 TADA3 TAF12 TAF13 TAF5L TAMALIN TATDN1 TBC1D22A TBC1D25 TBC1D30 TCEANC TCTA TDRD3 TDRD7 TDRP TEAD4 TECPR2 TEK TENT5C TFDP2 TGFBRAP1 THUMPD2 THUMPD3 THYN1 TIPE3 TIRAP TLE1 TLR5 TM7SF3 TMCC1 TMCC3 TMCO1 TMED10 TMEM101 TMEM11 TMEM131L TMEM132E TMEM169 TMEM178B TMEM186 TMEM201 TMEM268 TMEM37 TMEM52 TMEM59 TMEM68 TMLHE TMUB1 TOE1 TOMM7 TOR1A TOR2A TP53BP2 TP53I11 TPI1 TRABD TRAF2 TRAF3IP2 TRAF5 TRAK2 TRAPPC8 TRIM45 TRMT10A TRMT11 TRMT2A TRMT61B TRPC4AP TSEN54 TSNAX TSPAN3 TTC33 TTC39B TTF2 TTI1 TTLL12 TTLL5 TUBE1 TUT7 TWF2 TWIST2 TWNK TXNDC12 TXNDC9 TXNRD1 UAP1 UBE2D3 UBE2E1 UBE2R2 UBE3A UBE3B UBE4B UBIAD1 UBL3 UBXN2B UBXN7 UFD1 UMPS UNC119 UNC5B URB1 USP16 USP34 USP5 UST VAMP3 VAV2 VPS13B VSIG4 VSTM2B VWA8 WASHC1 WDR26 WDR4 WIPI1 WRNIP1 XKR8 XPOT XRN2 YTHDF2 ZBTB24 ZBTB35 ZBTB41 ZBTB43 ZBTB6 ZCCHC24 ZCCHC9 ZDHHC17 ZFX ZMAT3 ZMAT4 ZMIZ1 ZNF106 ZNF302 ZNF319 ZNF410 ZNF414 ZNF512 ZNF593 ZNF711 ZNHIT3 ZRANB2 ZYG11B ZYX

Column: Table_9.XLSX-up_F-AF_vs_L-AF-Unnamed_1
Caption: in the fat line compared with the lean line were identified (Supplementary Figure 2, **Supplementary Data 8**)  Click here for additional data file
Genes (315): ABRAXAS2 ACKR4 ACSL1 ADGRB1 ADGRL3 ADK AKT3 ALDH1A2 ALDH5A1 ALG5 ALYREF ANAPC15 ANAPC7 ANK3 ANKZF1 ANO5 ANTXRL ANXA1 AP2M1 ARHGAP8 ARHGEF11 ARL4C ARL6IP5 ARSH ASB9 ASXL1 ATAD2B ATF2 ATP2A2 ATP8A1 ATXN7L3 B3GNT2 B3GNT5 BAG3 BAZ1B BBS2 BMPER BSG BTRC BUB3 C3orf70 CARF CAST CAV2 CCDC14 CCDC50 CCL26 CCND1 CCSAP CD4 CDADC1 CDC42BPA CDCA7 CDH13 CDS2 CECR2 CEP63 CERS4 CFP CHFR CHMP2A CHST3 CIDEA CMIP CNIH3 CNTFR COL21A1 COL4A2 CPEB2 CRIP2 CRPPA CSRNP1 CTTNBP2 DBNDD2 DENND2B DGKB DLG2 DLG5 DNAAF10 DNASE1L3 DOCK4 DPYSL2 DTNA EEIG2 EGR1 EIF2B1 ELK4 EML4 EML5 EPB41L1 EPHA5 ERO1A ETS1 EXOC5 EXOC7 FADS2 FAM43A FAM89A FASN FASTKD1 FCRL4 FEM1B FGF14 FNBP4 FUBP3 FUT9 GALNT10 GFRA2 GGA1 GIMAP5 GJA4 GOT2 GPC4 GREM1 GREM2 GRIK1 GRIN2A GSE1 GTF3C4 GYG2 HACD1 HBM HDAC7 HECW2 HIP1 HIPK2 HMGCL HOPX HRH1 HSD17B10 HSPB8 HUS1 IL1RAPL2 IL7R ILF2 INTS4 ITGB5 ITIH5 KAZN KCNB1 KCNC2 KCNK4 KCNQ1 KCNQ2 KCTD14 KLF6 KLHL20 KLHL22 KXD1 LAMTOR1 LCAT LEO1 LETM2 LIN7C LIPA LPL LRP3 LRP4 LRRC41 LRRC8A LRWD1 MAD1L1 MAD2L1BP MAFK MAPK8IP3 MAX MCUR1 MFAP2 MGAM MISO1 MMP11 MMRN2 MRPL18 MRS2 MSMO1 MTG2 MVK MYO1C MYO1E MYO9A NAP1L1 NDST1 NDUFS3 NEBL NFASC NOTCH2 NPR3 NPS NRK NSRP1 NUAK1 NUAK2 NUP188 ORAI1 ORC4 PALM2AKAP2 PDE8B PDE9A PDIA3 PDP2 PDRG1 PEF1 PHACTR4 PHC1 PIK3C2B PIP5K1A PLEKHH3 PNPLA3 POGZ POLR3F POMT2 PPP2R3B PRCP PRDM6 PRDX6 PRELP PREX1 PREX2 PSAT1 PSMA1 PSTK PTGR1 PTP4A3 PTPN12 PTPRB PXDN PXYLP1 RAB10 RAB11FIP3 RAB3IP RABGAP1 RALB RANGAP1 RASSF3 RASSF8 RBM20 RBPMS RFTN1 RHOB RNF144A RNF152 RPGR RPS11 RSPRY1 RXFP1 SAMHD1 SBDS SCYL2 SDC3 SEMA6D SERHL2 SERINC1 SF3A2 SFR1 SGTB SH3BP4 SHE SLC16A1 SLC16A9 SLC18B1 SLC1A6 SLC23A2 SLC25A3 SLC27A1 SLC29A1 SLC30A4 SLC35B2 SMAD7 SMARCB1 SMCR8 SMIM19 SMOC1 SMPDL3A SNAP91 SNTA1 SNTB1 SNX19 SNX5 SOX18 SPATA7 SPRY3 SRPRA ST8SIA1 STAT6 STEAP2 STK26 STON2 STT3A STXBP4 STYK1 SULF1 TAF7 TBX18 TCEA2 TEX2 TMEM47 TMT1A TNS1 TRAPPC9 TRIT1 TSLIG1 UBE2G1 UBXN6 UCHL5 UPRT USP6NL WBP1 WDR76 WEE1 XPR1 YARS1 YDJC ZBTB10 ZC3H18 ZNF710

Column: Table_9.XLSX-up_F-AF_vs_L-AF-Unnamed_19
Caption: in the fat line compared with the lean line were identified (Supplementary Figure 2, **Supplementary Data 8**)  Click here for additional data file
Genes (49): ADGRB1 ADGRL3 ALDH1A2 ALYREF ASB9 ATP2A2 BMPER C3orf38 C4orf50 CARF CAV2 CDH13 CERS4 CSRNP1 CTTNBP2 DIPK2B EPHA5 ERO1A EXOC5 FGF14 HACD1 HDAC7 KAZN LIN7B LRRC8A MAP4K4 MCUR1 MMP11 MRS2 MSMO1 MTG2 NSRP1 ORC4 PEF1 PPP1R9B PRDX6 PREX2 PRR5-ARHGAP8 PTGR1 PXYLP1 RNF144A SDC3 SLC23A2 SNTB1 SRPRA STK26 TNS1 TRAPPC9 UBXN6

Column: Table_9.XLSX-down_F-AF_vs_L-AF-Unnamed_1
Caption: in the fat line compared with the lean line were identified (Supplementary Figure 2, **Supplementary Data 8**)  Click here for additional data file
Genes (387): AADAC ABI3BP ABR ACTG2 ADAM28 ADAMTS20 ADAMTSL1 ADAMTSL3 ADCY5 ADPGK AGTPBP1 AGTR1 AK3 ALPK3 ANKRD6 ANTXR1 APOA1 ARSK ATP11A ATP5IF1 ATP5MK ATP8B1 ATRN B9D1 BAG2 BPGM C4A C7 CACNA1C CALCOCO2 CAMLG CAPN14 CAVIN4 CBX7 CCDC141 CCDC180 CCDC27 CCNG2 CCNT2 CCT8 CD44 CDCA4 CDHR3 CENPI CENPS CEP120 CEP78 CFAP54 CFAP92 CH25H CHRDL1 CIAPIN1 CIDEC CIITA CLCN5 CLDN18 CLK1 CLK3 CNTNAP1 CNTNAP2 COL15A1 COL1A2 COL4A5 COL4A6 COL6A6 COMP COPS8 CREB3L1 CRNKL1 CRYBG3 CST3 CTC1 CTDP1 CUTC CXADR CYBRD1 CYP3A4 CYP3A5 CYP46A1 DCBLD2 DCN DECR1 DENND4C DESI2 DIP2A DIPK1A DMD DMRT2 DNAAF4 DNAAF8 DNAH12 DNTTIP2 DRAM1 DSP E2F6 EDC4 EFEMP1 EIF2B5 EIF4EBP1 EMILIN2 ENG ENTPD1 EPHA3 EPHA7 EPHX4 ERC1 EXD3 EZR F13A1 FAM120B FBLN2 FBN1 FGD4 FGF18 FGFR2 FHL2 FKBP3 FLCN FLNC FNDC1 FOXJ1 FREM3 FSTL1 GAB3 GABARAPL1 GABPA GALNT3 GAS7 GCNT1 GINM1 GLIS1 GLO1 GLT1D1 GNPDA2 GRK7 GRPEL1 HACL1 HEATR5B HPGD HPX HTRA1 ICA1 IFT56 IKBKB IL1RAPL1 ILDR2 IMPA2 IRX6 IST1 ITGB6 JADE3 KBTBD8 KCNK17 KCNV1 KCTD10 KDM3A KIAA1210 KLHL9 KRT19 LAMP1 LAMP2 LAPTM4B LDAF1 LDHA LGR4 LIG4 LLGL2 LMO3 LPCAT1 LPIN1 LRRC10B LRRC45 LRRFIP1 LYVE1 MAP1B MAP3K20 MAP3K21 MAPK11 MAPKAPK3 MAU2 MCM6 METTL8 METTL9 MFAP5 MGAT4A MGAT5 MGLL MIA2 MIMS2 MMP23B MON2 MRM2 MSL2 MTARC1 MUC13 MUL1 MUSTN1 MYH11 MYLIP MYLK MYO19 MYOM3 NAA15 NAA35 NAALADL2 NAPEPLD NARF NBEA NCSTN NDUFA12 NEDD4L NHS NHSL1 NOB1 NRG1 NSMCE3 NUDT12 NUP205 NUP62 NUTF2 ODAD2 OLFM1 OVOL2 PAF1 PAICS PAPOLA PARP11 PDE5A PDGFRA PDK1 PDK4 PDLIM3 PDLIM5 PDPN PGR PHIP PHKB PI3 PIGR PIK3C3 PITPNM3 PLA2G10 PLEKHO1 PLPP1 PLPP3 PLSCR1 PNPLA2 POC1A PODN POSTN PP2D1 PPAT PPDPF PPM1A PRDM1 PRDX1 PREPL PRKAA1 PROS1 PROX1 PRUNE2 PSMD13 PTN PTPN13 PTPN22 PTPRK PUS10 RAB36 RARA RASGEF1B RASGRF2 RASSF2 RASSF6 RBBP4 RBM24 RDH16 RECK REPS2 RHOF RICTOR RIN3 RMI2 RNF123 RNF166 ROBO1 ROBO2 RORA RPL11 RPL34 RPS15 RPS3 RSRP1 RUSC2 RYR2 SAMD8 SARAF SAXO6 SCEL SEL1L3 SEMA3C SERPINI1 SESTD1 SETBP1 SF3B1 SGTA SHANK2 SHROOM3 SLC25A36 SLC25A4 SLC25A42 SLC36A4 SLC4A4 SLC8A3 SLCO2B1 SMARCAL1 SMDT1 SMIM14 SMO SMTNL2 SNX9 SPCS2 SPCS3 SPEF2 SPHK1 SPHKAP SPON2 SPP1 STC2 STK38 SUPT5H SWT1 SYCP1 SYNE3 TBC1D15 TBC1D30 TCF24 TEKT1 TES TF TGIF1 THADA THBS1 THBS2 THRB TK1 TLCD1 TLR5 TM2D1 TMEM183A TMEM41B TMPO TMX3 TNFSF10 TNIK TPPP TRAT1 TRIAP1 TRIM36 TRIO TRPM6 TRPV1 TSPAN19 TTC12 TTC6 TTC7B TXN UBE2W UBE4B UBR5 UFM1 UNC13B USP38 USP5 VCAN VCL VIPR1 VSIG1 WNK1 WNT2 XPOT YEATS2 ZBBX ZBTB44 ZC2HC1A ZDHHC15 ZMYM4 ZNF302
